Paper: PMC4176020
Source: Rummagene, which extracts columns of genes from supplementary tables. Genes are given as human symbols even where the study used another organism, and not in the table's order.

Column: pone.0108034.pdf-3-Unnamed_0
Genes (11): CALCA CCL2 CCL5 IL10 IL13 IL17A IL2 IL3 IL4 IL5 IL6
